Paper: PMC7450805
Source: Rummagene, which extracts columns of genes from supplementary tables. Genes are given as human symbols even where the study used another organism, and not in the table's order.

Column: 12885_2020_7293_MOESM3_ESM.doc-0-Gene
Caption: detected using MLPA kit (MRC-Holland, Netherlands). The PCR products were detected on an ABI **3**  Additional file 3: Table S1. The details of MLPA probes of genes in DLBCL. The locations and lengths of MLPA probes of genes are showed in this table
Genes (17): TP53, BCL6, MDM2, JAK2, PRDM1, ING1, PUS10, PTEN, SPIB, NFATC1, PDCD1LG2, NFKBIZ, CDKN2A, FOXP1, REL, BCL2, TNFAIP3
